Paper: PMC2772094
Gene lists read by software from the paper's tables and supplementary files (Rummagene). Names were converted to human gene symbols, whatever the organism studied; row order is not kept.

Column: v1.xml-Table_4-Unnamed_0
Genes (10): BAZ2A CLDN18 CYP51A1 GIPC2 HMGB1 IRF7 JAK3 PSIP1 RAPGEF5 VEGFA
